Paper: PMC10313712
Gene lists read by software from the paper's tables and supplementary files (Rummagene). Names were converted to human gene symbols, whatever the organism studied; row order is not kept.

Column: 41420_2023_Article_1520.nxml--BMPs; 41420_2023_Article_1520.pdf-6-BMPs
Caption: and BMP7 have high affinities for ALK2 but low affinities for ALK6 [5] (Table **1**)  Role of BMPs in IBD pathogenesisBMP2BMP3BMP4BMP6BMP7BMP9/GDF2
Genes (5): BMP4, BMP3, BMP7, BMP6, BMP2
